Paper: PMC5783814
Source: Rummagene, which extracts columns of genes from supplementary tables. Genes are given as human symbols even where the study used another organism, and not in the table's order.

Column: main.nxml--Code; main.nxml--a
Caption: The permeation parameters such as steady state flux, permeability coefficient were shown in **Table 5**  In vitro (a) and ex vivo (b) permeation parameters of formulationsF1F2F3F4F5F6F7F8F9
Genes (7): F8, F7, F9, F3, ATP5PF, F5, F2
